Paper: PMC5535812
Gene lists read by software from the paper's tables and supplementary files (Rummagene). Names were converted to human gene symbols, whatever the organism studied; row order is not kept.

Column: v1.xml-Table_1-Gene_name
Genes (23): ACVR1, ACVR1C, ADAM12, ADAM28, ADGRV1, ANGPT4, ANGPTL1, CORIN, EHD3, FLT1, FLT4, IL10, INHA, INHBE, JAG1, KDR, LCT, NOS3, NOTCH2, PZP, TEK, TGFBR2, TREX1
